Paper: PMC9310525 (part 1 of 3)
Gene lists read by software from the paper's tables and supplementary files (Rummagene). Names were converted to human gene symbols, whatever the organism studied; row order is not kept.

Column: jciinsight-7-159832-s067.xlsx-PGE2-ERO1A
Caption: Supplemental table 5
Genes (6): EGLN3, HS3ST1, IGFBP3, NDRG1, PTHLH, SLC6A8

Column: jciinsight-7-159832-s067.xlsx-Polyp_Tuft_Marker-ALOX5
Caption: Supplemental table 5
Genes (113): ADGRL3, AK4, ALKAL1, ALOX5AP, ANXA4, ARHGEF38, ARNT2, ATP2A3, B4GALNT4, BIK, BLM, BMX, CAMP, CBFA2T3, CCDC112, CCSER1, CD14, CDH2, CENPV, CHDH, CHN2, CLDN19, CLGN, CORO2B, COXFA4L2, COXFA4L3, CXXC5, CYRIA, DCLK2, ELOVL4, ELOVL7, ENC1, ESPL1, ESPN, FAT3, FGF2, FURIN, FXYD6, FYB1, GADD45A, GFI1B, GNG13, GRK5, HAP1, HCK, HOXB6, HPGDS, HTR3C, HTR3E, IGSF21, IL17RB, IL37, INPP5B, INPP5D, ITPRID1, KCNN3, KCNQ4, KRT18, KRT2, L1TD1, LIPG, MAP7, NCMAP, NEURL1, NRTN, NXPH4, OGDHL, OVOL3, PAK3, PAQR4, PBXIP1, PFKP, PIK3CG, PIK3R5, PIP5K1B, PLCB2, POU2AF2, PPP1R1B, PRB1, PRB2, PRB4, PSTPIP2, PTGS1, PTPN18, PTPRJ, RASD1, RFLNA, RGS13, RNF24, SFRP1, SH2D6, SH2D7, SKAP2, SLC25A13, SLC29A1, SLCO4A1, SMAD9, SMTN, SNX9, SOX9, SPIB, SPRR2A, SPTSSB, SRCIN1, ST18, SUCNR1, SUSD2, TAMALIN, TMEM158, TRPM5, UNC13D, VAV1, ZMIZ1

Column: jciinsight-7-159832-s067.xlsx-Common_Tuft_Marker-AZGP1
Caption: Supplemental table 5
Genes (40): ACADSB, ACSL4, ANXA1, ARHGEF2, ASCL2, AVIL, BCL2, CRYM, DAB1, DBN1, EHF, FAM117A, FOXI1, FRAT2, GJC3, HEPACAM2, HES6, IL23A, IRAG2, KIT, KYNU, MARCKSL1, MEX3A, MYB, NMU, NREP, PHLDA1, PLAGL1, POU2AF3, POU2F3, PROX1, PTMA, RASSF6, RBM38, SOX4, STMN1, TPM1, TPM2, TUBA1A, TUBB2B

Column: jciinsight-7-159832-s067.xlsx-Haber_T1-NRADD
Caption: Supplemental table 5
Genes (26): AAMP, AKR1B10, CFL1, CIRBP, CYB5R4, GGA2, GNG13, H3-3B, INPP5J, MCRIP1, NINJ1, NKD1, NREP, PDE6D, PLA2G4A, POU2F3, RBM38, RGS2, RUNX1, SPON2, STARD5, TPPP3, TRAPPC3, USE1, VTA1, ZFHX3

Column: jciinsight-7-159832-s067.xlsx-Haber_T2-RAC2
Caption: Supplemental table 5
Genes (65): ABHD16A, AGT, ALOX5, BASP1, CCDC28B, CCNJ, CD300LF, CFB, COL15A1, COPRS, COX17, CPNE3, DCLK1, FBP2, FES, FFAR3, FOLR1, GIMAP1, GPRC5C, HCK, HEBP1, IFT172, IRF7, ISG15, KRT18, KRT23, LMF1, LY6G6F, MACO1, MAN2A1, MAP1A, MATK, MIEN1, MLIP, NCF2, NRGN, PIGC, PLEK, PLK2, PNPLA6, PTGS1, PTPN18, PTPN6, REEP5, ROMO1, S100A1, S100A11, SDCBP2, SHF, SKAP2, SNRNP25, SPA17, ST6GALNAC6, STK40, TAX1BP1, TM4SF4, TMEM141, TMEM176A, TMEM245, TMEM80, TRIM38, TSPAN6, TTLL10, TUBA1A, TUBB4B

Column: jciinsight-7-159832-s067.xlsx-Montoro_T1-GNB3
Caption: Supplemental table 5
Genes (362): A3GALT2, ABHD2, ABTB3, ACLY, ADGRB2, ADGRF3, AGAP1, AHNAK2, AHSG, ALDH2, ANAPC13, ANO7, ANXA4, ANXA6, AP1S2, ARHGEF10, ARHGEF2, ARID2, ASCL2, ASPSCR1, ATOX1, ATP1B1, ATP2A3, ATP4A, ATP5F1D, ATP5IF1, ATP5MC1, ATP5MC2, ATP5ME, ATP5MF, ATP5MG, ATP5MK, ATP5PD, ATP5PO, ATP6V1F, AURKAIP1, AVIL, B4GALT6, BCCIP, BCL2L14, BCL7B, BLOC1S2, BOLA2, BORCS7, BRK1, C8B, CADPS2, CAMK2D, CAP1, CARD19, CBX6, CCL17, CDC25B, CDH13, CDH2, CDKN2C, CEBPZOS, CFLAR, CHCHD1, CITED2, CLMN, COMMD1, COPRS, COPS9, COQ2, CORO2B, COX17, COX4I1, COX5A, COX5B, COX6A1, COX6B1, COX6C, COX7A2, COX7C, COX8A, CRACR2B, CRIP1, CRYM, CSK, CTNNBIP1, CWH43, CYC1, CYRIA, DAB1, DAD1, DAP, DCTN3, DDIT4L, DDT, DEGS2, DMXL2, DNAJC19, DNM2, DTNB, DYNC1I2, EEF2K, EEIG1, EHF, EMC4, ENOX1, ENTPD7, ERO1B, ESPN, ETFB, ETHE1, ETV6, EXOSC5, FAM117A, FAM171A1, FBXO25, FHIP1A, FIS1, FLVCR2, FNBP1L, FOXE1, FRAS1, FRMD4A, FXYD6, GAMT, GAS7, GFUS, GLYR1, GNAT3, GNB1, GNG13, GPX3, GSG1L, H1-0, H1-2, H2AJ, HACD1, HAP1, HCFC1R1, HECW1, HELZ, HEPACAM2, HIGD2A, HOXA5, HSD17B8, HTATIP2, ICE2, IL10, IL18, IL25, IRAG2, IRAK2, ITGB7, ITPR3, ITPRID1, IVNS1ABP, JAKMIP1, KCNAB2, KCNH7, KCNQ1, KCNQ3, KCNQ4, KCTD12, KCTD13, KDM4A, KRT222, L1CAM, LAGE3, LAMTOR2, LAMTOR4, LAMTOR5, LCP1, LDAF1, LGALS9, LIPC, LPGAT1, LRP12, LTC4S, LY6G6D, LY6G6F, LYRM9, MAG, MAPK10, MATK, MCTP1, MED8, MICAL3, MICALL1, MIF, MLF2, MN1, MPV17L, MPV17L2, MRPL20, MRPL28, MRPL30, MRPL46, MRPL54, MRPL57, MRPS11, MRPS21, MRPS25, MSI2, MT-CO1, MT-CO2, MT-ND1, MT-ND3, MT-ND5, MTHFD2L, MYL12B, NAA38, NAV2, NDUFA10, NDUFA13, NDUFA2, NDUFA3, NDUFA5, NDUFA6, NDUFA7, NDUFB11, NDUFB2, NDUFB3, NDUFB5, NDUFB7, NDUFB8, NDUFB9, NDUFC1, NDUFS4, NDUFS5, NDUFS6, NDUFS7, NDUFS8, NDUFV3, NFE2L1, NGB, NLK, NOP10, NOXRED1, NPDC1, NRXN3, NSG2, NUS1, NXF1, OAZ1, OCIAD2, ODAD4, OST4, OTOS, OVOL3, OXR1, P3H3, PANX1, PAPSS2, PCDH20, PCMTD1, PDE2A, PET100, PGM2L1, PHF20L1, PIK3CG, PIK3R5, PIM2, PIN1, PIP5K1B, PITPNC1, PLAC8, PLCB2, PLEKHA6, PNKD, PNPLA3, POU2F3, PPFIA4, PPP1R11, PPTC7, PRNP, PROSER2, PRSS53, PSENEN, PSMG4, PTMS, PTPRF, PYGL, RAB11FIP4, RAD23B, RASL11B, RBM38, REEP5, RGS21, RHBDD3, RILPL2, RNASEL, RNF141, ROBO2, ROGDI, RPP21, RPS26, RPS27L, SCAND1, SEL1L3, SH3BGRL, SHROOM3, SIX1, SLC2A1, SLITRK6, SMARCA2, SMDT1, SMIM10L1, SMIM20, SNAPC5, SNX7, SORT1, SPIRE2, SPSB2, SPTBN2, SPTLC2, SRPK2, SRPX2, SRSF9, SSX2IP, ST6GAL2, STARD10, STARD5, STK38, STOX2, STRBP, STX8, SUCNR1, TANK, TAS1R3, TBC1D9, TCF4, TIMM13, TLE5, TMED9, TMEM14C, TMEM238, TMEM245, TMEM256, TMEM258, TMEM50B, TMEM54, TNC, TNFAIP8, TOM1, TPI1, TSPAN6, TTLL7, UBN1, UHMK1, UNC5B, UPP1, UQCC2, UQCC5, UQCR10, UQCR11, UQCRH, UQCRQ, USF2, VAMP4, VAMP8, VTI1B, WBP1, WBP4, WNK2, ZBTB20, ZFHX2, ZFTRAF1

Column: jciinsight-7-159832-s067.xlsx-Montoro_T2-ALOX5AP
Caption: Supplemental table 5
Genes (151): ACKR4, ADGRG2, ADGRG6, ARAP2, ARMCX3, ARPC5, ATP1A2, BEX3, BMX, BORCS5, BPGM, BUB3, CCDC28B, CDKN1B, CFP, CHN2, CITED4, CLDN7, CMTM7, CNN3, COL9A3, COPZ1, CPQ, CPVL, CROT, CST3, CYP51A1, CYP7B1, DCLK1, DNTTIP1, DPY30, ECHDC3, EEF1D, EEF2, EFHD2, EGLN2, ENTPD3, EPCAM, ETV1, FDFT1, FDPS, FYB1, G6PC3, GCNT1, GFI1B, GM2A, GNB2, GPC6, GPCPD1, GPR137B, GRN, HCK, HIVEP3, HMX2, HPGDS, IGFBPL1, IGSF8, IL13RA1, IL17RB, IL18BP, ILDR1, INPP5D, ITPR2, JAKMIP2, KALRN, KIRREL3, LGR5, LIMD2, LIPG, LITAF, LMO2, LRPAP1, LSR, LY6D, MANSC1, MARCKSL1, MDH1, MGST3, MLLT3, MPZL1, MSMO1, MYO1B, NCOA7, NCSTN, NKD1, NRGN, NXPE2, OGFR, OS9, PDCD6, PDE4D, PFN1, PGAP2, PIK3R1, PLAAT3, PLD3, PPIB, PPT1, PRCP, PROK2, PSMB10, PSMB8, PSMD4, PTGS1, PTPN18, PTPN6, RAC2, RAP2A, RFLNA, RGS13, RGS2, RHOG, SAMD14, SCARF2, SCP2, SCT, SDC4, SDF4, SDHA, SELENOM, SEMA4B, SH2D6, SKAP2, SLC25A20, SLCO4A1, SMOC1, SMS, SNX10, SOX9, SPIB, SPINT2, SSU72, ST6GALNAC2, STK38L, STRIP2, SULF1, TAPBP, TMED10, TMEM45B, TRAPPC2, TSLIG3C, TSPAN8, TTLL11, TXNDC16, UFM1, VAV1, VDAC2, VSIG2, YBX1, ZBP1, ZMIZ1

Column: jciinsight-7-159832-s066.xlsx-cl_0_basal-Unnamed_0
Caption: Supplemental table 3
Genes (397): ADH7, ADIRF, AJUBA, ALDH3A1, ALDH3A2, ANKRD11, ANKRD12, ANKRD29, ANOS1, AOPEP, APOD, APP, APPL1, ARGLU1, ARHGAP23, ARHGAP24, ARID5B, ARK2C, ARL2, ARL4C, ARL5A, ARPC2, ASCL2, ATP1B3, AVPI1, BASP1, BCAM, BCL11A, BCL7A, BEX2, BEX3, BEX4, BHLHE41, BLCAP, BLVRB, BMP7, BOC, BST2, BTF3, C11orf58, C12orf57, C1R, CACHD1, CALD1, CAVIN1, CAVIN2, CBR1, CBX1, CCDC51, CCDC85B, CCN1, CCN2, CCNB1IP1, CD44, CD81, CDC42EP3, CDK6, CEBPD, CENPC, CFH, CH25H, CHD6, CHD9, CIRBP, CIT, CKB, CLDN1, CLMB, CLSTN1, CLU, CNBP, COL18A1, COL4A5, COL4A6, COL7A1, COMMD6, CSRP2, CTDSPL, CTNNAL1, CTSF, CWF19L2, DAB2IP, DDB2, DDX17, DEK, DKK3, DLK2, DLL1, DMKN, DSEL, DST, EDARADD, EEF1D, EFEMP1, EFEMP2, EGFR, EGR1, EID1, EIF1AX, EIF3E, EIF3G, EIF3L, ELN, EMP3, EPB41L2, EPHB6, EPS8, ERO1B, ESD, ETS2, F3, FAM161A, FAM181B, FAT1, FAT2, FBL, FBLN1, FBXO2, FCGRT, FERMT1, FGFR2, FGFR3, FHL2, FKBP9, FLNA, FLRT3, FMO2, FN1, FOS, FOSB, FRMD4B, G0S2, GAMT, GLUL, GOLGA8A, GOLGA8B, GOLIM4, GPR155, GPX4, GSTO1, GTF2I, GYPC, H1-10, H2AC20, H3-3B, H4C3, HCFC1R1, HEY2, HLF, HMGB1, HNRNPA1, HOMER3, HOOK1, HP1BP3, HS6ST1, HSD17B2, HSP90AB1, HSPA2, HSPG2, HYKK, ID1, ID3, IFI16, IFI27L2, IFITM2, IFITM3, IGFBP2, IGFBP4, IGFBP7, IGSF3, IKBIP, IL18, IL1RAP, IL33, ISLR, ISYNA1, ITGA2, ITGA3, ITGB4, ITM2A, JAG2, JUN, JUNB, KCNJ2, KHDRBS2, KITLG, KMT2E, KRT15, KRT17, KRT5, LAMA3, LAMA5, LAMB1, LAMB3, LAPTM4A, LDHB, LFNG, LGALS1, LMO4, LOXL4, LPAR6, LRIG3, LRP1, LTB4R, LTBP3, LTBP4, LUC7L3, LUZP1, MAML2, MARVELD1, MED10, MEIS2, MMP10, MPHOSPH8, MPZL2, MTRFR, MXRA7, MYL6B, MYL9, N4BP2L2, NACA, NBL1, NCKAP5, NCOR2, NCS1, NDFIP2, NDN, NDUFA11, NFIB, NFIC, NFIX, NFKBIA, NME3, NOP53, NPM1, NPPC, NR2F2, NRG2, NT5C, NTF3, NTF4, NTRK2, NUAK1, NUCKS1, PABPC1, PAK1, PALMD, PBX1, PCDH7, PCP4L1, PDGFA, PDLIM1, PDPN, PFDN5, PHF1, PHF3, PHGDH, PHLDA3, PIK3R1, PITX1, PKP1, PLD3, PLEKHA1, PLEKHH3, PLP2, PLS3, PLTP, PLXNA1, PMEPA1, PNISR, PNN, PNRC1, PNRC2, POLR1D, POSTN, POU3F1, PPFIBP1, PPP1R12B, PRNP, PRXL2A, PSIP1, PTGFRN, PTPN14, PTPRS, PTPRZ1, PURA, QTRT1, RAB34, RAB4A, RACK1, RAPGEF5, RASSF6, RASSF8, RBBP8, RBM26, RBM39, RDX, RGS12, RIC3, RNF207, RNMT, RNPC3, RSL1D1, RSL24D1, S100A10, S100A2, SELENOM, SEMA5A, SEPTIN10, SEPTIN7, SERPINE2, SERPINF1, SERTAD4, SESN3, SF1, SFN, SH2D3A, SIX2, SIX3, SLC1A5, SLC23A2, SLC2A4RG, SLC38A2, SLC3A2, SLC5A3, SLC6A6, SLCO3A1, SLITRK6, SMARCA2, SNAI2, SNCA, SNCG, SNRPD2, SON, SPARCL1, SPINK5, SPRED1, SPRY1, SPRY2, SRSF1, SRSF5, SRSF7, SSPN, STAT2, STING1, SULF2, SULT1E1, TAX1BP3, TCEA1, TFDP2, TGFB1, TGFB2, THSD4, TIMP1, TMEM237, TNC, TNS1, TNS4, TOMM20, TOMM7, TP63, TPBG, TPM1, TPM2, TPRG1, TREM2, TRMT112, TSC22D1, TSC22D3, TSHZ2, TSLP, TSPAN4, TSPYL2, TTC6, TUBB, TUSC1, TUT4, TXNIP, USP28, USP31, VSNL1, WASF2, WDR36, WNT2B, WNT4, XPA, XPC, YAP1, YTHDC1, ZC2HC1A, ZFHX4, ZFP36L2, ZFYVE21, ZNF22, ZNF322, ZNF608, ZRANB2

Column: jciinsight-7-159832-s066.xlsx-cl_1_suprabasal-Unnamed_0
Caption: Supplemental table 3
Genes (131): ACAP2, ADAM28, AKR1C2, AKR1C3, ALDH2, ANXA2, APRT, AQP3, AQP5, ARL4A, ARL4C, ARL4D, ARPC2, ARRDC3, ATP5F1D, ATP5MC1, ATP5MC2, ATP5MC3, BTF3, BTG1, C19orf33, CALML3, CCL26, CCND1, CD44, CD81, CD9, CEBPD, CHCHD10, CLCA4, CLDN1, CLDN4, CLEC2B, COX4I1, COX5B, COX7B, CSRP2, CTSD, CXCL1, CYC1, DAPL1, DSP, EEF1B2, EGFR, EGR1, EIF3E, EIF3K, EMP2, ENO1, EPAS1, EPHX1, FAM107A, FAM3B, FAU, FOS, GAPDH, GPX1, GPX2, HBEGF, HES1, HNMT, HNRNPA1, HPGD, HSPA1B, HSPB1, ID1, IER2, IGFBP3, ITGA2, IVNS1ABP, JAG1, JUNB, KRT18, KRT19, KRT5, KRT8, LAYN, MGST1, MPZL2, MT1X, MT2A, MTSS1, NACA, NECTIN1, NFE2L2, NHERF1, NOTCH1, NRARP, NTS, NUPR1, PABPC1, PCP4L1, PLP2, POLR1D, POSTN, PPA1, PPIA, PTHLH, PTN, RACK1, RASSF9, RBP1, RHOC, S100A10, S100A11, S100A16, S100A2, SEMA4B, SEMA5A, SERPINB13, SERPINB4, SERPINB5, SFN, SH3BGRL3, SLC25A5, SLC25A6, SNRPD2, SPARCL1, SYTL1, TACSTD2, TKT, TMEM40, TMPRSS11D, TNC, TPI1, TPT1, TXN, UBA52, UQCRB, UQCRH, YBX3

Column: jciinsight-7-159832-s066.xlsx-cl_2_early_secretory-Unnamed_0
Caption: Supplemental table 3
Genes (69): ABRACL, ADH1C, AKR1A1, AKR1C2, AKR1C3, ALCAM, ALDH1A1, ANXA1, ATP1B1, CD36, CFD, CLDN4, CLDN7, CLINT1, CRACR2B, CST1, CSTB, CXCL17, CYB5A, CYP2B6, ELF3, ELF5, EPAS1, FABP5, FAM107A, FAM3D, GABRP, GCHFR, GDF15, GSN, HEBP2, HSPB1, IGFBP5, KLF5, KRT18, KRT7, KRT8, LAMTOR5, LGALS3, LRRC26, MDK, MGST1, MT3, NET1, NOS2, PTN, RBP1, RHOV, S100A13, S100A14, S100A4, S100A6, SELENBP1, SERPINB3, SLC5A8, SLC6A14, SMAP1, SORD, TCIM, TM7SF2, TMEM213, TMEM238, TMSB10, TMSB4X, TNFSF10, TXN, UGT2A1, UPK1B, WFDC2

Column: jciinsight-7-159832-s066.xlsx-cl_3_secretory-Unnamed_0
Caption: Supplemental table 3
Genes (94): ADAM28, ADH1C, AGR2, AKAP12, AKR1C1, ALCAM, BPIFA1, BPIFB1, C16orf89, C3, CD55, CD74, CFD, CHP2, CLDN7, CLINT1, CP, CRACR2B, CRYM, CST1, CST3, CXCL17, CYB5A, CYP2A13, CYP2B6, CYP2F1, CYP2J2, ELAPOR1, ELF3, ENTPD5, FAM3D, FUT2, GABRP, GCHFR, HES4, HEY1, HLA-DMA, HLA-DRA, HLA-DRB1, HLA-DRB5, IGFBP3, IGFBP5, KRT4, KRT7, LCN2, LY6E, LYNX1, LYPD2, MDK, MGST1, MMP10, MSLN, MT1E, MT1G, MT3, MUC1, MUC16, MUC5B, NHERF2, NIBAN1, NOS2, NTS, PI3, PIGR, POR, PRKAR2B, PTGFR, RARRES1, RDH10, RHOV, RIMS1, S100A4, S100P, SCGB1A1, SCGB3A1, SEC14L3, SELENBP1, SERPINB3, SLC26A2, SLC31A1, SLC35D2, SLC5A8, SLPI, SORD, STEAP4, SULT2B1, TM7SF2, TMEM213, TMEM238, TSPAN8, UGT2A1, VMO1, WFDC2, XBP1

Column: jciinsight-7-159832-s066.xlsx-cl_4_secretory-Unnamed_0
Caption: Supplemental table 3
Genes (133): ADH1C, AGR2, AKAP12, AKR1C1, ALCAM, AQP5, ASAH1, ATP12A, BPIFA1, BPIFB1, C16orf89, C3, CCNO, CD55, CD63, CD74, CDC42EP5, CEACAM5, CEACAM6, CFD, CHP2, CLDN10, CLDN7, COXFA4L3, CP, CRACR2B, CREB3L1, CRYM, CST3, CXCL1, CXCL17, CXCL3, CXCL8, CYB5A, CYBA, CYP2A13, CYP2B6, CYP2F1, CYP2J2, DHRS9, ELAPOR1, ERN2, FAM3D, FBP1, FER1L6, HEY1, HLA-DPA1, HLA-DRA, HLA-DRB1, HLA-DRB5, IFI27, ISG20, KLK11, KRT7, LAMTOR5, LCN2, LGALS3, LRRC26, LY6D, LY6E, LYNX1, LYPD2, LYZ, MB, MED24, MLPH, MMP10, MSLN, MSMB, MT1F, MT1G, MUC1, MUC16, MUC5AC, MUC5B, NHERF2, NIBAN1, NPDC1, NPW, NTS, NUCB2, PI3, PIGR, PLA2G10, POR, PRSS23, PSCA, PTGFR, RAB37, RABAC1, RARRES1, RDH10, REEP3, RIMS1, S100A13, S100A14, S100A4, S100A6, S100P, SCGB1A1, SCGB2A1, SCGB3A1, SELENBP1, SERPINB11, SERPINB3, SLC26A2, SLC31A1, SLPI, SMIM31, SORD, SPDEF, SSR4, ST6GALNAC1, STARD10, STEAP4, TCEA3, TCIM, TFF3, TGM2, TM7SF2, TMEM213, TMSB4X, TNFSF10, TSPAN1, TSPAN13, TSPAN8, TUBB2A, UPK1B, VMO1, VSIG2, WFDC2, XBP1, ZG16B

Column: jciinsight-7-159832-s066.xlsx-cl_5_goblet-Unnamed_0
Caption: Supplemental table 3
Genes (290): ABCA5, ABHD2, ABLIM1, ACSL3, ADRA2A, AGR2, AKAP12, AKAP13, ALCAM, ALOX15, ALPL, AMN, ANG, ANKRD36C, ANXA3, ARF4, ARFGAP3, ARFGEF3, ARL1, ARMCX3, ATP12A, ATP2C2, ATP7B, ATP8B1, AZGP1, B3GNT6, B4GALT4, B4GALT5, BACE2, BCAS1, BPIFB1, C16orf89, CALU, CAMK1D, CANT1, CAPN13, CAPN5, CAPN8, CAPN9, CCPG1, CD24, CD36, CD55, CDC42BPA, CDC42EP5, CDH26, CEACAM5, CEACAM6, CHST6, CLDN10, CLDN7, CLINT1, COPA, COPB2, CP, CPD, CRACR2B, CREB3L1, CREB3L4, CRYM, CST1, CST3, CTSC, CXCL17, CYP2A13, CYP2F1, DHRS9, DHX35, DNAJC10, DNAJC3, EDEM3, EFNA1, EGLN3, ELAPOR1, ELOVL5, ENPP4, EPS8L1, ERGIC1, ERLEC1, ERN2, FAM114A1, FAM3D, FBP1, FCGBP, FER1L6, FETUB, FKBP11, FOXA3, FUT3, FUT6, GALE, GALNT12, GALNT3, GALNT5, GALNT7, GFPT1, GMDS, GNE, GNPNAT1, GOLGA3, GOLGA4, GOLGB1, GOLM1, GPRC5A, GSN, HDLBP, HERPUD1, HES4, HK2, HM13, HS3ST1, IBTK, ICA1, IRAK3, ISG20, ITLN1, ITPRID2, JTB, KCNE3, KCNK6, KDELR2, KDELR3, KIAA0319L, KIF13B, KIF5B, KLF2, KLF4, KLF6, KLK11, KMT2C, KRAS, KRT23, LCN2, LDLR, LENG9, LIPH, LMAN1, LMO7, LRRC59, LY6D, LYNX1, LYPD2, LYZ, MACC1, MAGED1, MAGED2, MAL2, MED24, MIA3, MLPH, MSLN, MSMB, MTURN, MUC1, MUC16, MUC4, MUC5AC, MUC5B, MYDGF, MYH14, MYO1B, MYO5C, NANS, NBEA, NHERF2, NIBAN1, NKX3-1, NOS2, NPDC1, NPW, NR4A1, NUCB2, P4HB, PDE8B, PDIA3, PDIA4, PDLIM4, PDXDC1, PGM3, PI3, PIGR, PLCB4, PLCE1, PLPP5, PRR15, PRSS23, PSCA, PTGFR, QSOX1, RAB11FIP1, RAB27B, RAB37, RABAC1, RAI14, RAMP1, RASEF, RBM47, RDH10, RIMS1, RRBP1, S100A14, S100P, SACK1D, SCGB2A1, SCGB3A1, SCIN, SEC11C, SEC14L1, SEC16A, SEC24D, SEC31A, SEC61A1, SEL1L3, SERINC5, SERPINA1, SERPINB11, SERPINB2, SLC12A2, SLC16A9, SLC26A2, SLC26A4, SLC31A1, SLC39A7, SLC39A8, SLC44A4, SLC4A4, SLC5A8, SLC6A14, SLC6A8, SLC7A1, SLC9D1, SLK, SLPI, SMIM14, SMIM22, SMIM31, SNAPC3, SORL1, SPDEF, SPRR3, SRGAP1, SSR3, SSR4, ST6GAL1, ST6GALNAC1, STARD10, STEAP4, SYNGR2, SYTL2, TC2N, TCEA3, TCIM, TCN1, TFF1, TFF3, TFPT, TGM2, TIMP1, TM9SF3, TMEM125, TMEM160, TMEM184A, TMEM263, TMSB4X, TNFAIP3, TNFSF10, TOM1L1, TSPAN1, TSPAN13, TSPAN3, TSPAN8, TTC3, TTC9, TUBB2A, UAP1, UCP2, UGCG, UPK1B, USP53, USP54, VMO1, VMP1, VPS37B, VSIG2, WARS1, WFDC2, XBP1, ZG16B, ZKSCAN1, ZNF467

Column: jciinsight-7-159832-s066.xlsx-cl_6_secretory-Unnamed_0
Caption: Supplemental table 3
Genes (190): ABLIM1, ADGRF1, ADH1C, AGR2, AKAP12, AKR1C1, AKR1C2, ALCAM, ALDH1A1, ANKRD36C, ANXA1, ANXA11, ANXA3, ARHGDIB, ASAH1, ASRGL1, ASS1, ATP10B, ATP12A, ATP1B1, B2M, B4GALT5, BCAS1, BPIFA1, BPIFA2, BPIFB1, C3, CCDC80, CD177, CD36, CD55, CD74, CDC42EP5, CEACAM5, CEACAM6, CFD, CLDN3, CLDN7, CLIC3, CLINT1, CLU, COXFA4L3, CP, CRACR2B, CREB3L1, CRYM, CST3, CSTB, CXCL1, CXCL17, CXCL2, CXCL3, CXCL8, CYBA, CYP2A13, CYP2B6, CYP2F1, DHRS9, DUSP5, EGLN3, ELF3, ERO1A, EZR, FABP5, FAM3D, FBP1, FER1L6, FGFBP1, FOLR1, FUT2, GABRP, GDF15, GPRC5A, GRN, HEBP2, HLA-A, HLA-B, HLA-C, HLA-DMA, HLA-DPA1, HLA-DQA1, HLA-DRA, HLA-DRB1, HLA-DRB5, IDH1, IDO1, IFI27, IGFBP3, ISG20, KRAS, KRT23, KRT4, KRT7, LAMTOR5, LCN2, LGALS3, LIPH, LMO7, LRRC26, LY6D, LY6E, LYN, LYNX1, LYPD2, MACC1, MAL2, MBOAT2, MED24, MESP1, MIA, MLPH, MMP7, MSLN, MUC1, MUC16, MUC4, MUC5B, NAMPT, NHERF2, PHLDA2, PI3, PIGR, PLAAT4, PLAC8, PRR15, PRSS22, PSCA, PTGES, RAB11FIP1, RAB37, RARRES1, RDH10, REEP3, S100A13, S100A14, S100A4, S100A6, S100A9, S100P, SAA1, SAA2, SAT1, SCGB3A1, SDCBP2, SERPINB1, SERPINB11, SERPINB2, SERPINB3, SLC16A3, SLC26A2, SLC26A4, SLC31A1, SLC44A4, SLC5A8, SLC6A14, SLPI, SMAGP, SORD, SPDEF, SPRR3, SRD5A3, ST6GAL1, STEAP4, SYTL2, TC2N, TCIM, TCN1, TM4SF1, TMC5, TMEM160, TMEM165, TMSB10, TMSB4X, TNFAIP2, TNFAIP3, TNFSF10, TSPAN1, TSPAN3, TSPAN8, TTC9, TUBB2A, TXN, UGCG, UPK1B, VAMP8, VMO1, VSIG2, WFDC2, XBP1, ZG16B

Column: jciinsight-7-159832-s066.xlsx-cl_7_ciliated-Unnamed_0
Caption: Supplemental table 3
Genes (1196): ABCA13, ABCA5, ABHD11, ABHD12B, ABHD2, ABITRAM, ABRAXAS1, ACADM, ACAT1, ACO2, ACYP1, ADAM12, ADGB, ADGRE5, ADGRF1, ADH6, ADSS1, ADSS2, AFDN, AGBL2, AGPAT3, AGR3, AGTRAP, AHNAK2, AHSA1, AK1, AK7, AK8, AK9, AKAP14, AKAP6, AKAP9, AKNA, ALDH1A1, ALDH1L1, ALDH3B1, ALKBH5, ALMS1, ANAPC5, ANK3, ANKDD1B, ANKFN1, ANKMY1, ANKRD18A, ANKRD18B, ANKRD26, ANKRD28, ANKRD37, ANKRD42, ANKRD45, ANKRD54, ANKRD66, ANKUB1, ANP32E, ANXA1, ANXA7, AP2B1, AP4M1, APOBEC4, APOD, APOO, APPL2, ARFGEF3, ARFIP2, ARHGAP18, ARHGAP39, ARL13B, ARL3, ARL6, ARLN, ARMC2, ARMC3, ARMC9, ARMH4, ASL, ATF7IP2, ATG9B, ATP2A2, ATP2C2, ATP5IF1, ATP6V1D, ATP9A, ATXN1, ATXN2, AZIN1, B2M, B3GNT5, B3GNT7, B9D1, B9D2, BAIAP2L1, BAIAP3, BASP1, BBIP1, BBOF1, BBS4, BBS5, BCAS1, BCAS3, BCL2L1, BCO2, BDH1, BEST4, BNIP3, BRD3OS, BTBD3, BTC, BUD23, BUD31, C10orf67, C10orf95, C11orf16, C11orf97, C12orf75, C16orf46, C1orf141, C1orf87, C20orf96, C21orf58, C22orf15, C2orf81, C5orf15, C6orf118, C6orf132, C6orf52, C7orf57, C9orf72, CAB39, CABCOCO1, CACNG6, CALM1, CALM2, CALML4, CAMSAP1, CAP2, CAPN2, CAPS, CAPS2, CAPSL, CARS1, CAST, CASZ1, CAT, CATIP, CATSPERD, CBY1, CC2D2A, CCDC125, CCDC13, CCDC138, CCDC146, CCDC148, CCDC157, CCDC160, CCDC17, CCDC170, CCDC180, CCDC181, CCDC187, CCDC190, CCDC191, CCDC28A, CCDC30, CCDC33, CCDC34, CCDC39, CCDC40, CCDC60, CCDC66, CCDC69, CCDC74A, CCDC74B, CCDC78, CCDC80, CCDC81, CCDC82, CCDC88C, CCDC89, CCL15, CCL28, CCN2, CCNDBP1, CCP110, CCT2, CD164, CD164L2, CD200R1L, CD24, CD38, CD59, CD74, CDC14A, CDC16, CDH1, CDHR3, CDHR4, CDKL1, CDS1, CELF1, CENPM, CEP126, CEP162, CEP19, CEP290, CEP41, CEP43, CEP83, CEP89, CEP97, CERKL, CES1, CES2, CES4A, CETN2, CFAP100, CFAP107, CFAP119, CFAP126, CFAP144, CFAP157, CFAP161, CFAP184, CFAP20, CFAP206, CFAP20DC, CFAP210, CFAP221, CFAP251, CFAP263, CFAP276, CFAP298, CFAP299, CFAP300, CFAP36, CFAP410, CFAP43, CFAP44, CFAP45, CFAP46, CFAP47, CFAP52, CFAP53, CFAP54, CFAP57, CFAP58, CFAP65, CFAP69, CFAP70, CFAP73, CFAP74, CFAP77, CFAP90, CFAP91, CFAP92, CFAP95, CFAP96, CFDP1, CFLAR, CGN, CHCHD5, CHCHD6, CHMP2A, CHMP5, CHST6, CHST9, CIB1, CIBAR2, CIMAP1B, CIMAP3, CIMIP1, CIMIP2B, CIMIP6, CIPC, CIRSR, CITED4, CKB, CLDN3, CLHC1, CLIC1, CLIC6, CLIP1, CLMN, CLTA, CLTC, CLU, CLXN, CMPK1, CMTM4, CNDP2, CNTD1, CNTRL, COBL, COG7, COL21A1, COL28A1, COL9A3, COMMD8, COPB2, COPRS, COQ4, COX17, CPEB4, CPLANE1, CRACDL, CREM, CRIP1, CRIP2, CROCC, CRY2, CSPP1, CST6, CSTPP1, CTNNAL1, CTSH, CTSS, CTXN1, CYB561, CYB561A3, CYB5A, CYB5D1, CYB5R1, CYP27A1, CYP4B1, CYSTM1, DALRD3, DAPP1, DAW1, DCDC1, DCDC2, DCDC2B, DDAH1, DEGS2, DENND6B, DEUP1, DGKH, DHRS9, DHX32, DHX40, DHX57, DIAPH2, DIXDC1, DLEC1, DMD, DMKN, DNAAF1, DNAAF10, DNAAF11, DNAAF3, DNAAF4, DNAAF6, DNAAF8, DNAH1, DNAH10, DNAH11, DNAH12, DNAH2, DNAH3, DNAH5, DNAH6, DNAH7, DNAH9, DNAI1, DNAI2, DNAI3, DNAI4, DNAI7, DNAJA1, DNAJA4, DNAJB13, DNAJB4, DNAJB6, DNAJC10, DNAL1, DNAL4, DNALI1, DNER, DNPH1, DPCD, DPP7, DPY30, DRC1, DRC10, DRC11, DRC12, DRC2, DRC3, DRC4, DRC5, DRC7, DRC8, DRC9, DSTN, DTHD1, DUOX1, DUSP14, DUSP18, DUSP4, DYDC1, DYDC2, DYNC2H1, DYNC2I1, DYNC2I2, DYNC2LI1, DYNLL1, DYNLRB1, DYNLRB2, DYNLT1, DYNLT2B, DYNLT4, DYNLT5, DZANK1, DZIP1, DZIP1L, DZIP3, EBNA1BP2, ECI2, ECRG4, ECT2L, EFCAB10, EFCAB11, EFCAB12, EFCAB6, EFHB, EFHC1, EFHC2, EFHD2, EIF4G3, EIPR1, ELK3, EML1, ENAH, ENDOG, ENKD1, ENKUR, ENO4, ENOSF1, ENPP4, ENPP5, EP400, EPB41L4B, EPPIN, ERBB4, ERCC1, ERCC3, ERGIC3, ERICH2, ERICH3, ERICH5, ETNK1, EVI5, EZR, F11R, FABP6, FAIM, FAM120A, FAM13A, FAM149A, FAM161A, FAM174A, FAM184A, FAM216B, FAM221A, FAM227A, FAM229B, FAM47E, FAM81B, FANK1, FBXL13, FBXL2, FBXO15, FBXO36, FBXW9, FCF1, FDXR, FGF14, FGGY, FHAD1, FILIP1, FLACC1, FMN1, FOCAD, FOXJ1, FRMPD2, FSD1L, FSIP1, FTH1, FUZ, FXYD1, GABARAPL2, GADD45GIP1, GALM, GALNS, GALNT3, GAPVD1, GAS2L2, GBP1, GBP6, GCC2, GCLC, GCLM, GET1, GFM2, GFPT1, GIPC2, GIPR, GK, GLB1L, GLIPR2, GLT8D1, GLYR1, GMPPB, GMPR, GNA11, GNA14, GOLM2, GOLPH3L, GON7, GPR162, GPX4, GRAMD1C, GRAMD2B, GRIN3B, GRM7, GSTA1, GSTA2, GSTA3, GSTP1, GTF2H5, H2AJ, HACD4, HAGH, HAGHL, HBB, HDGF, HECTD1, HIBADH, HIPK1, HIPK3, HLA-DPA1, HLA-DRA, HLA-DRB1, HLA-DRB5, HMGN3, HMGXB3, HNRNPF, HOATZ, HS3ST6, HSBP1, HSD11B1L, HSD17B13, HSP90AA1, HSPA4L, HSPA8, HSPBP1, HSPD1, HSPH1, HYDIN, IARS2, ICA1L, IDH2, IDNK, IDS, IFI27, IFI6, IFT122, IFT140, IFT172, IFT20, IFT22, IFT25, IFT27, IFT38, IFT43, IFT46, IFT52, IFT54, IFT56, IFT57, IFT70A, IFT74, IFT80, IFT81, IFT88, IFTAP, IGF1R, IGF2BP2, IGFBP2, IGFBP7, IGSF10, IK, IL20RA, IL5RA, INHBB, INTU, IPMK, IPO11, IQANK1, IQCB1, IQCE, IQCH, IQCK, IQSEC1, IQUB, IRAK1BP1, IRX3, ISCA1, ISCA2, JHY, JOSD2, KALRN, KANSL1L, KATNAL2, KATNB1, KATNIP, KCNE1, KCNRG, KCTD12, KDM1B, KIAA0232, KIAA0825, KIAA2012, KIF19, KIF21A, KIF27, KIF2A, KIF3A, KIF3B, KIF6, KIF9, KIFAP3, KLHDC9, KLHL6, KNDC1, KPNA3, KTN1, LAMC2, LAP3, LARP6, LCA5, LCA5L, LDLRAD1, LEKR1, LGALS3, LIAT1, LIMS1, LKAAEAR1, LMLN, LMNTD1, LPGAT1, LPIN2, LRBA, LRGUK, LRP11, LRRC10B, LRRC18, LRRC23, LRRC27, LRRC34, LRRC4, LRRC43, LRRC45, LRRC46, LRRC49, LRRC56, LRRC61, LRRC71, LRRC73, LRRC74B, LRRFIP1, LRRIQ1, LRRIQ3, LRTOMT, LRWD1, LXN, LY75, LYRM2, LZTFL1, MAGIX, MAK, MAP1A, MAP1B, MAP1LC3A, MAP3K19, MAP6, MAP9, MAPK10, MAPK15, MAPK8IP1, MAPRE3, MARCHF10, MARCHF6, MARCKS, MATCAP2, MB, MCAT, MDH1B, MDM2, MEAF6, MED25, MED31, MEIG1, METRN, METTL27, MFSD6, MGLL, MGMT, MGST3, MICOS13, MID1IP1, MINDY4, MIPEP, MLF1, MLXIP, MMP24OS, MNS1, MOK, MORF4L2, MORN1, MORN2, MORN3, MORN5, MPC2, MPDZ, MRLN, MRNIP, MS4A8, MSH3, MSI2, MTSS1, MTURN, MUC15, MUC16, MUC4, MUCL1, MX1, MYB, MYCBP, MYCBPAP, MYEF2, MYG1, MYH14, MYO1E, MYO6, NAA20, NANS, NAP1L1, NAP1L4, NARS1, NAT1, NAT14, NBEA, NCALD, NDUFA3, NDUFAB1, NDUFAF3, NDUFB1, NEDD4L, NEIL1, NEK1, NEK10, NEK11, NEK4, NEK5, NELFE, NFE2L1, NHLRC4, NIN, NLRP1, NME5, NME7, NME9, NPHP1, NQO1, NSUN7, NT5DC1, NUCB2, NUDC, NUDT4, NUP50, NWD1, OCEL1, ODAD1, ODAD2, ODAD3, ODAD4, ODF2, ODF2L, OFD1, OMG, ORAI2, OSBPL3, OSBPL6, OSCP1, OTUD4, OXTR, P4HA1, P4HA2, P4HTM, PACRG, PAIP2, PAIP2B, PALLD, PALMD, PAPOLA, PCM1, PCNX4, PCSK1N, PCYT2, PDCD6, PDCD6IP, PDE4DIP, PDE8B, PDK4, PDLIM4, PDPK1, PEX39, PFKP, PFN2, PGM2L1, PHIP, PHTF1, PIBF1, PIERCE1, PIH1D2, PIN1, PITPNM1, PKIB, PKIG, PKN1, PLAAT2, PLAAT3, PLAAT4, PLAC8, PLCH1, PLEKHB1, PLEKHG7, PLEKHS1, PLIN5, PLPPR3, PLTP, PNMA1, POLD2, POLQ, POLR2I, POMT2, POU2AF1, PPID, PPIL6, PPOX, PPP1R14C, PPP1R36, PPP1R42, PPP1R7, PPP2CB, PPP4R3B, PPP6R1, PRDX1, PRDX3, PRDX5, PRKAR1A, PRKAR2A, PROM1, PROS1, PRR13, PRR15, PRR18, PRR29, PRR7, PRRT3, PRSS12, PRXL2C, PSCA, PSENEN, PSMB5, PSMB9, PTBP3, PTGES3, PTPRF, PTPRN2, PTRH1, PWWP2B, PZP, RAB11FIP1, RAB36, RAB3B, RABGAP1L, RABL2A, RABL2B, RAD9A, RALB, RALGDS, RALGPS2, RAMP1, RB1CC1, RBKS, RBM20, RBM24, RBM38, RBM43, RCAN3, REC8, REV3L, RFX2, RFX3, RGCC, RGS22, RHOU, RHPN1, RHPN2, RIBC1, RIBC2, RIIAD1, RIPOR2, RNF6, RNPEP, ROPN1L, RP1, RPA3, RPGR, RPGRIP1L, RPP38, RRAD, RRAGA, RSPH1, RSPH10B, RSPH14, RSPH3, RSPH4A, RSPH9, RUNDC1, RUVBL1, RUVBL2, SAA1, SAA2, SAMD15, SAMHD1, SANBR, SAP30, SARAF, SAXO2, SAXO4, SAXO6, SCAMP4, SCAND1, SCCPDH, SCGB2A1, SCPEP1, SEC14L1, SEC14L3, SEC14L4, SECISBP2L, SELENOW, SERPINB6, SF3B2, SFXN3, SGMS2, SHANK2, SHROOM3, SLAIN2, SLC13A3, SLC16A5, SLC20A2, SLC22A4, SLC23A1, SLC25A36, SLC25A4, SLC27A2, SLC2A10, SLC35A2, SLC38A6, SLC44A4, SLC4A8, SLC7A2, SLFN13, SLFN5, SMAP2, SMARCA4, SMIM14, SMIM19, SMIM22, SMIM5, SMKR1, SMPD2, SMPD3, SMS, SMYD2, SNRNP25, SNTN, SNX29, SOAT1, SOD1, SORBS2, SORT1, SPA17, SPACA9, SPAG1, SPAG16, SPAG17, SPAG6, SPAG8, SPATA13, SPATA17, SPATA18, SPATA33, SPATA4, SPATA6, SPATA6L, SPATA7, SPCS1, SPEF1, SPEF2, SPMIP6, SPPL2B, SPTAN1, SPTBN1, SQLE, SRD5A2, SRI, SSB, SSBP4, ST3GAL6, ST6GALNAC6, STAM2, STAT1, STEAP3, STING1, STK33, STK40, STMND1, STOM, STOML3, STOX1, STPG1, STRBP, STX2, STYXL1, SUDS3, SUN1, SYAP1, SYNE1, SYNE2, SYNGAP1, SYS1, SYTL2, SYTL3, TACC2, TAGLN2, TAX1BP1, TBC1D8, TBCA, TCEAL3, TCP1, TCP11L2, TCTN1, TCTN2, TEAD1, TEKT1, TEKT2, TEKT4, TEX26, TEX9, TIMP4, TIPE1, TJP3, TMBIM6, TMC4, TMC5, TMEM107, TMEM131, TMEM14B, TMEM154, TMEM190, TMEM212, TMEM231, TMEM232, TMEM254, TMEM45B, TMEM59, TMEM67, TMEM68, TMF1, TMT1A, TNFRSF19, TOGARAM1, TOGARAM2, TP53BP1, TP53INP1, TP73, TPGS2, TPPP, TPPP3, TRAK1, TRIM2, TRIM37, TRIM56, TRIP13, TRMT1L, TRMT9B, TSGA10, TSNAXIP1, TSPAN1, TSPAN19, TSPAN3, TSPAN6, TSPYL4, TSTD1, TTBK2, TTC12, TTC16, TTC21A, TTC21B, TTC29, TTC39C, TTC5, TTC7B, TTC8, TTC9, TTLL10, TTLL5, TTLL7, TTLL9, TUBA1A, TUBA4B, TUBB2A, TUBB4B, TUBGCP2, TULP3, TUSC2, TUSC3, TWF1, TXLNB, TXNRD1, TYMP, UACA, UBAC1, UBB, UBE2H, UBE3D, UBL3, UBXN10, UBXN11, UCN3, UCP2, UFC1, UGDH, ULK4, UNC119B, UNC93B1, UPF1, USP2, USP51, VAPA, VCF2, VDAC3, VIM, VPS35, VRK3, VSTM2L, VWA3A, VWA3B, WDR13, WDR19, WDR31, WDR35, WDR38, WDR49, WDR54, WDR73, WDR90, WDR93, WFDC6, WNK1, WRAP53, XPNPEP3, XRN2, YPEL5, YWHAE, ZBBX, ZC2HC1A, ZC2HC1C, ZCWPW1, ZDHHC1, ZKSCAN1, ZMAT2, ZMYND10, ZMYND12, ZNF106, ZNF273, ZNF440, ZNF474, ZNF487, ZNF599, ZNF664, ZNF688, ZNFX1, ZNHIT2
